Paper: PMC11880205
Gene lists read by software from the paper's tables and supplementary files (Rummagene). Names were converted to human gene symbols, whatever the organism studied; row order is not kept.

Column: fvets-12-1535446.nxml-Table_3-Gene
Genes (6): ASXL3, FYN, PRDM1, SOCS3, TET2, ZDBF2
